Paper: PMC11880418
Gene lists read by software from the paper's tables and supplementary files (Rummagene). Names were converted to human gene symbols, whatever the organism studied; row order is not kept.

Column: 41467_2025_57476_MOESM4_ESM.xlsx-Fig4d-FANCI_DeepCoverMOA
Genes (474): ABCB1, ABCC8, ABCG2, ABL1, ACACA, ACHE, ACLY, ACVR1, ADORA1, ADORA2A, ADORA2B, ADRA1A, ADRA1B, ADRA1D, ADRA2A, ADRB1, ADRB2, ADRB3, AGTR1, AGTR2, AHCY, AHR, AKR1B10, AKR1C1, AKT2, ALDH1A1, ALDH3A1, ALK, ALOX5AP, APLNR, APOA1, APP, AR, ARG1, ATM, ATP6V1H, ATR, AURKA, AURKB, AVPR1A, AVPR2, BACE1, BBOX1, BCAT1, BCHE, BCL2, BCL2L1, BDKRB2, BIRC2, BLM, BMP1, BMPR1A, BRAF, BRD4, BTK, C1S, C5AR1, CA12, CA2, CA4, CA7, CA9, CACNA1C, CALCRL, CAPN1, CAPN2, CASP1, CASP3, CASR, CCKAR, CCR1, CCR2, CCR5, CCR9, CDA, CDK1, CDK4, CDK7, CDK9, CENPE, CES1, CES2, CETP, CFTR, CHEK1, CHEK2, CHRM1, CHRM3, CHRM4, CHRNA7, CLCN2, CLK4, CMA1, CNR1, CNR2, CSF1R, CSNK1E, CTNNB1, CTSD, CTSK, CXCR2, CXCR3, CXCR4, CYBB, CYP11B2, CYP17A1, CYP19A1, CYP1A1, CYP1A2, CYP1B1, CYP2B6, CYP2C19, CYP2C9, CYP3A4, CYSLTR1, DAO, DGAT1, DHFR, DHODH, DNMT1, DOT1L, DPP4, DPYD, DRD1, DRD2, DRD3, DRD4, DRD5, DUSP3, ECE1, EDNRA, EDNRB, EGFR, EGLN3, EHMT2, EIF2AK3, EIF4E, ELANE, ENPP3, EPHB4, EPHX2, ERBB2, ERN1, ESR1, ESR2, ESRRA, ESRRG, EWSR1, EZH2, F2, F2R, F7, FABP4, FARS2, FDPS, FFAR1, FFAR3, FGFR1, FGFR2, FKBP1A, FLT1, FLT3, FNTA, FOLH1, FYN, G6PC1, GABRA1, GABRA5, GABRB3, GANC, GCGR, GCK, GHSR, GLA, GLP1R, GLRA1, GLUL, GMNN, GPBAR1, GPER1, GPR119, GPR139, GPR35, GPR55, GRIK1, GRIN2C, GRM1, GRM2, GRM4, GRM5, GRM7, GRM8, GRPR, GSK3A, GSK3B, GSTP1, HACL2, HCAR2, HCAR3, HCN4, HCRTR1, HCRTR2, HDAC1, HDAC2, HDAC3, HDAC6, HDAC8, HDAC9, HEXA, HIF1A, HK2, HMGCR, HPD, HPGDS, HPRT1, HRH1, HRH2, HRH3, HRH4, HSD17B1, HSD17B3, HSP90B1, HTR1A, HTR1B, HTR1D, HTR1E, HTR1F, HTR2A, HTR2B, HTR4, HTR5A, HTR7, ICAM1, ICMT, IDH2, IDO1, IGF1R, IL1B, IMPDH2, INSR, IRAK4, ITGA2B, ITGAV, ITGB1, JAK2, JAK3, KCNA3, KCNH2, KCNJ11, KCNK3, KCNN3, KCNN4, KCNQ2, KDR, KIF11, KLK11, KLK7, KMO, L3MBTL3, LAP3, LCK, LIMK1, LIPA, LIPG, LNPEP, LPAR1, LPAR2, LRRK2, LSS, MAOA, MAP2K1, MAP3K9, MAPK1, MAPK3, MAPK8, MAPK9, MAPT, MCL1, MDM2, MELK, MEN1, MERTK, MET, METAP2, MGMT, MIF, MLNR, MME, MMP1, MMP13, MMP2, MMP3, MPI, MPO, MTNR1A, MTNR1B, MTOR, MTTP, MYC, NAE1, NAMPT, NCEH1, NFE2L2, NFKB1, NISCH, NMBR, NOS1, NOS2, NPFFR2, NPY1R, NQO1, NR1D1, NR1H2, NR1H3, NR1I2, NR3C1, NR3C2, NR4A1, NTRK2, NTSR1, OGA, OPN4, OPRK1, OPRM1, OXTR, P2RX3, P2RX7, P2RY12, P2RY2, PAH, PAK4, PARP1, PCBP1, PDE10A, PDE11A, PDE3A, PDE3B, PDE4B, PDE4D, PDE5A, PDE9A, PDF, PDGFRB, PDPK1, PFKFB3, PGR, PI4KB, PIK3CA, PIK3CD, PIK3CG, PIM1, PLA2G2A, PLA2G7, PLD1, PLD2, PLG, PLK1, PNP, PNPLA2, PPARD, PPARG, PPIA, PRKAA2, PRKACA, PRKCA, PRKCD, PRKD1, PRKDC, PRNP, PSEN1, PSMB5, PTGDR, PTGDR2, PTGER2, PTGES, PTGFR, PTGIR, PTGS1, PTGS2, PTK2, RAC1, RAD51, RAF1, RARA, RARB, RARG, REN, RGS4, RIPK1, ROCK1, ROCK2, RORA, RORC, RPS6KA3, RXRA, RXRB, S1PR1, S1PR2, S1PR5, SCN10A, SCN3A, SERPINE1, SFRP1, SGK1, SHH, SIGMAR1, SIRT1, SIRT2, SLC14A2, SLC16A1, SLC22A8, SLC29A1, SLC2A1, SLC5A2, SLC6A12, SLC6A2, SLC6A3, SLC6A5, SLC6A9, SLC9A1, SMO, SMYD2, SPHK1, SQLE, SRC, SRD5A2, SSRP1, SSTR3, SSTR4, STAT3, STAT6, SYK, TAAR1, TACR1, TACR2, TACR3, TAS1R1, TBXA2R, TBXAS1, TDP1, TGFBR1, THRA, TK1, TLR7, TNF, TNIK, TNKS2, TOP2A, TPH1, TPSAB1, TRPA1, TRPC6, TRPM8, TRPV1, TRPV3, TRPV4, TSHR, TTK, TTR, TXNRD1, TYK2, TYMP, TYMS, TYR, USP14, USP7, UTS2R, VCAM1, VCP, VDR, WEE1, XDH, XIAP, XPO1

Column: 41467_2025_57476_MOESM4_ESM.xlsx-Fig4g-Unnamed_3
Genes (6): FANCA, FANCD2, FANCF, FANCI, FANCM, STAT3
